Gene lists read by software from the paper's tables and supplementary files (Rummagene). Names were converted to human gene symbols, whatever the organism studied; row order is not kept.

Genes (58): MFN2, TYRP1, FBN1, ADAMTS2, EVC2, UMPS, CHRNE, MC1R, ACAN, ABCA12, ATP2A1, SLC4A1, GH1, WFDC1, TYR, MITF, SPAST, ASS1, KITLG, ASIP, LRP4, FMO3, CLDN16, KRT5, PYGM, RNF11, F8, FECH, MRC2, SLC4A2, GLRA1, LYST, EPYC, GAA, RASGRP2, OPA3, TWIST1, SLC39A4, ITGB2, MANBA, NAGLU, SUOX, PPP1R13L, F11, CLN5, SLC6A5, EDA, MAN2B1, PAEP, SLC35A3, MSTN, TG, KDSR, BCO2, MOCS1, PRKG2, BCKDHA, PMEL
Column: 1471-2164-14-446-S6.xls-Sheet1-Gene; 1471-2164-14-446-S6.xls-Sheet1-Gene_1; 1471-2164-14-446-S6.xls-Sheet1-Gene_2
Caption: UMD3.1 reference coordinates could be determined for 59 of the OMIA entries (Additional files **6**)  Additional file 6UMD3.1 coordinates of OMIA bovine causal variants  Click here for file

Paper: PMC3716689
